Paper: PMC12625383
Source: Rummagene, which extracts columns of genes from supplementary tables. Genes are given as human symbols even where the study used another organism, and not in the table's order.

Column: 12967_2025_Article_7269.nxml-Table_1-Outcome_source
Genes (23): FER, BTN3A2, PPCS, MGAT1, KIR2DS4, SYT11, ADH1B, BMP6, MMP3, LPA, ADK, TMEM106B, PKD1, ALDH2, ITPKA, CD4, ANGPTL4, MAPRE2, NPPA, CALB2, KPNA2, COMT, BPIFA2

Column: 12967_2025_7269_MOESM1_ESM.xlsx-TableS4_MR_results-Unnamed_2; 12967_2025_7269_MOESM1_ESM.xlsx-TableS5_Colocalization-Unnamed_2; 12967_2025_7269_MOESM1_ESM.xlsx-TableS6_SMR-Unnamed_2; 12967_2025_7269_MOESM1_ESM.xlsx-TableS7_Replication_on_CAD-Table_S7_MR_results_of_28cascual_proteins_on_CARDIoRAMplus4D
Genes (25): ADH1B, CD4, MAPRE2, KIR2DS4, KPNA2, BPIFA2, BMP6, CALB2, ITPKA, FER, ANGPTL4, ADK, MMP3, BTN3A2, MGAT1, BLMH, LPA, SYT11, PPCS, BTN1A1, PKD1, ALDH2, NPPA, COMT, TMEM106B

Column: 12967_2025_7269_MOESM1_ESM.xlsx-TableS6_SMR-Unnamed_4
Genes (23): BTN1A1, ANGPTL4, CALB2, NPPA, BTN3A2, MGAT1, BLMH, ADK, ADH1B, MICB, PKD1, ALDH2, BPIFA2, FER, SYT11, BMP6, PPCS, CD4, MMP3, LPA, ITPKA, TMEM106B, COMT

Column: 12967_2025_7269_MOESM1_ESM.xlsx-TablesS8_Replication_on_CVD-Table_S8_MR_analysis_of_7_proteins_on_cardiovascular_diseases
Genes (7): ANGPTL4, CALB2, ADK, COMT, FER, LPA, PPCS

Column: 12967_2025_7269_MOESM3_ESM.pdf-1-ADK
Genes (17): ALDH2, COMT, PPCS, NPPA, ANGPTL4, ADH1B, TMEM106B, FER, BMP6, BTN1A1, MGAT1, PKD1, CALB2, CD4, SYT11, BPIFA2, ITPKA
